Paper: PMC3806729
Gene lists read by software from the paper's tables and supplementary files (Rummagene). Names were converted to human gene symbols, whatever the organism studied; row order is not kept.

Column: pone.0077184.s003.docx-0-Unnamed_0
Caption: (TGFBR3) down-regulated after SR (P<0.05), confirming the results obtained with the microarray analysis ( **Table S3**)  Quantitative PCR verification of gene expression. Expression changes for six genes tested with quantitative PCR (qPCR). Five of these were verified to have a significant expression change after sleep restriction compared to baseline (four upregulated and one down-regulated as seen in the microarray (chip) data; pointwise t test P<0.05; FC = fold change, where BL value for each gene = 1). One of the tested genes did not reach statistical difference in the qPCR analysis (marked with italic).(DOCX)  Click here for additional data file
Genes (6): BTG2, FCRL2, HIPK3, IKZF1, STX16, TGFBR3

Column: pone.0077184.s001.docx-0-Gene_Symbol
Caption: fold change differences are presented in Figure 2 and the genes are listed in **Tables S1**  Up-regulated genes after cumulative sleep restriction. List of up-regulated genes with at least 1.2-fold change after experimental sleep restriction compared to baseline and 2-way ANOVA interaction P value<0.05.(DOCX)  Click here for additional data file
Genes (181): AFG2A, AK2, AP1S2, APOBEC3A, ARL11, ARPC5, ARRB1, ASAP1, ATF3, ATP6V1A, ATP6V1C1, BACH1, BCL6, BTG2, C3AR1, C9orf72, CAPZA2, CCDC88A, CD164, CD24, CD28, CD69, CD84, CDC42SE2, CDC50A, CELF2, CFLAR, CLEC7A, CMPK2, COLGALT1, COPA, CR1, CREB5, CRTAP, CTSS, CTSZ, CYBB, DDX3X, DLG1, DMXL2, DNAJC16, DUSP1, DUSP3, EIF2S3, EIF4E3, EMILIN2, ENO1, EPB41, EPS8, EPSTI1, ETNK1, ETS1, EXOC5, FBXL5, FCGR1A, FCGR2C, FCRL2, FLI1, FPR2, FUS, GABARAPL2, GAS7, GBP4, GDI2, GLE1, GLIPR2, GLUD1, GLUL, GM2A, GNL3L, GNS, GSR, GTF2H3, HAPSTR1, HELB, HIBADH, HIPK3, HMG20A, IDH3A, IFI44L, IFIT3, IKZF1, IL1RN, ITGB3, KDSR, KLF9, LEF1, LILRA1, LILRA2, LILRA5, LILRB1, LSM12, LTBR, LYZ, MAP3K1, MAP3K20, MARCHF8, MARCKS, MAT2A, MBNL1, MCL1, MICU3, MOB1A, MOB3C, MS4A4A, MS4A7, NAA15, NADK, NAGA, NAGK, NFE2, NID1, NME6, NOTCH2, NPL, OAS2, OAZ2, OGDH, OSBPL10, OSGIN2, P2RX7, PAK2, PDLIM2, PDLIM5, PIK3AP1, PLSCR1, PRKAR1A, PSAT1, PTAFR, PTBP3, RALGPS2, RBBP4, RBM14, RBM47, RBMS1, RC3H2, RDX, RHNO1, RNF13, RUVBL1, SCRN3, SDK2, SERPINA1, SKAP2, SLFN5, SNAP23, SNCA, SOCS3, SP1, SP110, SPTLC2, SRFBP1, SSR1, ST8SIA4, STAT5B, STX16, SWAP70, SYNRG, TANK, TAPBP, TAS2R14, TATDN3, TCEA3, TCF7, TCF7L2, TGOLN2, TLK1, TLR2, TLR4, TMEM170B, TP53, TPP1, TRIM8, UBE2D1, UFM1, USP53, VAMP4, XAF1, YWHAZ, ZFR, ZNF207

Column: pone.0077184.s002.docx-0-Gene_Symbol
Caption: are presented in Figure 2 and the genes are listed in Tables S1 and **S2**  Down-regulated genes after cumulative sleep restriction. List of down-regulated genes with at least 1.2-fold change after experimental sleep restriction compared to baseline and 2-way ANOVA interaction P value<0.05.(DOCX)  Click here for additional data file
Genes (74): ABCA2, ABCB1, ACADVL, AGPAT4, B3GNT2, BEX5, CAPN15, CARD11, CBX4, CEP78, CISD2, CMIP, COQ10A, CSNK1E, CST7, CTSW, DDX20, EBP, ELF2, ERGIC1, FBXO45, FKBP11, FYN, GALNT10, GMEB1, GNLY, GZMB, GZMH, GZMM, HDGFL3, HSPA14, IFRD1, IL18RAP, IL2RB, KIR3DL1, KLF13, KLRB1, KLRF1, LGR6, MATK, MGAT4A, NAP1L5, NCAM1, NEDD9, NKG7, NUDT15, PAQR3, PDE4D, PDZD4, PGRMC2, PLEKHA3, PNO1, POLR2A, PTGDR, PTP4A1, RNF115, SCMH1, SMG9, SPOCK2, SYT11, SYTL2, TAF4B, TAF5, TBX21, TGFBR3, TOX, TSLIG3A, TWF1, USB1, YPEL1, ZFC3H1, ZFY, ZNF26, ZNF600
